Paper: PMC4734263
Source: Rummagene, which extracts columns of genes from supplementary tables. Genes are given as human symbols even where the study used another organism, and not in the table's order.

Column: ol-11-02-1382.nxml--Gene
Caption: 6A (KRT6A) and interleukin 8 (IL8), which presented a degree of connectivity of 8 (**Table II**)  Statistical analysis of the degrees of connectivity corresponding to the most significant hub genes identified in the protein-protein interaction network and subnetworkMMP1KRT6AIL8SPRR1BKRT16SPRR1AIVLS100A9S100A2
Genes (9): CXCL8 SPRR1A S100A9 KRT6A MMP1 SPRR1B KRT16 S100A2 IVL
